Paper: PMC9721373
Gene lists read by software from the paper's tables and supplementary files (Rummagene). Names were converted to human gene symbols, whatever the organism studied; row order is not kept.

Column: main.nxml--Target
Genes (8): ABL1, CASR, DRD2, EGFR, HRH1, HTR1A, HTR2A, KDR
